Paper: PMC11154126 (part 2 of 2)
Source: Rummagene, which extracts columns of genes from supplementary tables. Genes are given as human symbols even where the study used another organism, and not in the table's order.

Column: mmc1.xlsx-SKCM-Genes
Genes (696): TMEM97, EIF4ENIF1, SH3BP5L, EIF3K, ATXN2L, CHCHD4, NFKBIL1, RCCD1, CENPO, PABPC4, MRPL15, EXOSC7, PPP2R5D, BYSL, PIGT, SACK1H, RANBP3, MICALL1, LRRC41, PMVK, WIPI2, CDYL, ALG3, GIGYF2, FOXK1, FDPS, PPME1, SLC25A17, PAK4, MRPS18A, VPS72, OSBPL2, SARS2, PAXIP1, CARS2, GATAD2B, POLH, FARP1, DOCK6, RAVER1, PVR, ALG1, TBC1D16, INTS1, RPRD2, MLST8, BPHL, YKT6, NEIL2, GLYR1, SRCAP, UNC45A, GSK3A, AHDC1, SH3GL1, POLR2E, TRAPPC9, ZFP64, ZSWIM1, MED18, UFC1, UBE4B, RUVBL1, CLN6, GANAB, CHD7, SNAPIN, JOSD1, XPO5, DPH2, DDX19A, MCAT, TUBB2A, PHB1, POLDIP2, VAT1, GFOD2, TEAD3, TFAP4, CIB2, MRPS25, NDUFV3, USP21, PGAM5, ZDHHC8, DLGAP4, NRSN2, HDAC4, LAPTM4B, PELP1, CTTN, PRR12, HPS4, TRIM45, NOAZFP, TRIM11, MAD2L1BP, STIP1, TMEM63B, RNF144A, IMMT, ATG9A, ALG8, PFKM, ERI3, SMG7, DIDO1, MRPL30, NFE2L1, UQCRB, PSMD2, GAB2, ZNF282, ADIPOR1, TUBB, RPS3, FBXL14, FOXJ2, ST13, CCT8, CPSF1, NOP56, FAM86B1, RAB5C, NAV1, LYRM4, MCM4, FBL, TMEM186, SAFB, IPO13, ZNF142, CDS2, MAVS, NGRN, RREB1, TCF20, RBM12, PSMG1, PTGFRN, MDC1, DIS3L2, LONP1, SND1, UQCRFS1, MEGF8, WDR4, LSG1, MANBAL, ZSCAN22, TMEM9, TBL3, IRGQ, PAAF1, SIN3B, THAP4, SPG21, JMJD8, GPI, AMMECR1L, CCT3, ZNF74, KDM5B, THRAP3, DUS3L, SCAMP3, GALNT2, TBC1D24, WIZ, ZNF786, RNASEH1, USP7, SLC35H1, WBP11, EFTUD2, MRPL4, SNX33, TRPC4AP, TMED3, ABCC10, PHB2, MSI2, ATIC, CUTA, ZNF263, MRPS17, USP35, GPR146, EIF4G1, EIF3B, ZNF512B, ST3GAL2, HGSNAT, FOXRED2, ARF1, SLC67A2, ZNF574, DDX41, TELO2, COG2, SMPD4, BRD9, XPNPEP3, C22orf23, AGBL5, ZNF496, MRPL24, PTCD1, NFYC, GART, PARVB, TOMM40L, LARS2, TTLL12, SEC61A1, ZFAND3, ZNF609, RANBP1, GTF2F1, REPIN1, PEX10, KLHL25, DAP3, TRIO, KDELR1, FITM2, UBAP2L, UBIAD1, EP300, LETM1, NDUFV1, EPN1, PYGO2, MAZ, DHX9, MED15, ZNF746, FAM131A, DCTPP1, CYB5R1, FBXL18, C15orf61, CERK, INPPL1, TMEM115, NT5DC2, TIMM44, UBE2I, YWHAZ, PCCB, NCOA5, DONSON, JARID2, SMARCA4, VPS52, PPP2R1A, CHCHD3, CHST10, CRKL, LSM2, MED20, PHC1, TRAP1, IMPDH2, HAX1, IPO9, GSPT1, ZBTB12, ZCCHC3, ZNF324, NUCLEOLIN, NUBP2, EFNA4, UBE2Q1, TIMM13, RBM28, TMEM183A, DNAJC5, MOCS1, URB2, RAB1B, MSTO1, STK35, SOCS7, ATN1, SLC9D1, PPP1R11, WDR46, ZNF629, EIF2AK1, MTA3, SCAP, TP53BP2, UBQLN4, DHX16, IQCE, PCIF1, FANCE, DCP1B, FASTKD5, MYBBP1A, ELAVL1, OXSM, EIF3L, HSP90AB1, GATAD2A, HS1BP3, AKT2, ABCF1, SRD5A3, ZFP41, AP2M1, SLC23A2, MYO10, TXN2, TOMM22, FIZ1, CDK4, INTS4, ZC3H7B, MAST2, MON1A, INTS3, ZNF8, KRABD3, OPA3, TRIM28, CCDC97, GTF3C2, SCRIB, MEPCE, TARS2, AIMP2, ASL, UCKL1, NF2, LRRC14, SSR2, EDC3, UMPS, AAMP, PAICS, NOL9, SETD1A, OAZ2, RPL3, AP2A1, SMG5, DAPK3, CABIN1, ANO7, DVL3, HMBOX1, KPNB1, FASTKD2, BLTP2, ASXL1, ILF2, CHCHD2, ZNF773, FH, GRWD1, AKR7A2, ZNF777, RCC2, HNRNPU, LSM14B, NCLN, ZNF213, EPS15L1, WDR77, NDUFS1, SORD, IFRD2, ZDHHC3, NME4, CDC16, SLC25A1, HPDL, TEX261, POM121C, IMP4, POM121, PIGU, ZNF768, PGM1, TMEM161A, PAQR7, SRRD, CCDC127, ZNF416, PPIA, BAP1, TBC1D9B, ZNF324B, IPO5, ALKBH4, RBM8A, EIF4H, HSF1, DDX56, COPA, RSAD1, TCFL5, SLC4A2, DCTN1, LIG3, SNF8, SSRP1, HDGF, SRF, STX6, B4GALT3, CYTH3, CAD, ULK3, STUB1, MKS1, CASC3, YIPF3, RAE1, GNA12, AARS2, TFIP11, ARMC6, PRCC, CSNK1E, TPI1, ENTREP3, SNRNP200, PSMD3, TMEM150A, CDK12, MLF2, EXTL3, PIP4K2B, FHL3, NR2F6, SLC25A44, PARS2, OTUB1, PTDSS2, SNRPE, POMGNT1, GMDS, CPT2, SAE1, BRD4, HADHA, CNNM3, TM9SF4, SGTA, WRNIP1, SMYD3, TULP3, DARS2, DCAF7, SLC25A13, GUF1, ZNF317, RNF40, TMEM223, ZKSCAN3, URB1, CLASP1, NOP14, SF3B4, MGAT4B, SKP2, CCDC134, LRCH3, MDH2, PXMP4, BAIAP2, PTPN23, NFYA, NOM1, E2F3, PATZ1, PLXNB2, CARM1, ZDHHC4, RAB40C, ERC1, RRP1B, TEAD4, ACO2, MRPS11, TRIM27, PARP1, C1orf50, PSMD8, RPS16, POLG, SCAF1, ITGB1BP1, GNL1, YARS2, NCAPD2, C1orf216, AEN, BCS1L, SMYD5, NCSTN, ERAL1, BACE2, BTBD9, APH1A, ARHGAP39, ZNF526, MUL1, MEF2D, AGAP1, GNA11, SAMD4B, AHCY, STRAP, POGZ, ERGIC3, IARS2, RNF187, FBXO7, MRPS18B, MTCH1, CASP2, SREBF2, ISG20L2, VPS4A, HIC2, KDM4B, ARHGEF7, NOB1, TMEM185B, CNOT3, POLR3C, RPL8, XYLB, POLDIP3, NPHP4, NUTF2, ETV2, DHRS11, FARS2, CCDC51, TXNRD2, MRPL36, NCOA6, ZNF398, BMP1, MAML1, BZW2, FASTKD4, MORC2, PMS2, YTHDF1, USP5, C8orf33, POGK, ZBTB45, PEX19, RPUSD2, SUPT6H, SUPT5H, ZNF71, FLAD1, GIT1, SLC7A1, CLPB, UQCRC1, TUFM, PEX26, GRPEL1, RAC1, EARS2, CUL4A, UROD, TRAF7, EIF2B5, HADHB, RHOT2, RUVBL2, B4GALT2, GPAA1, G6PC3, POLR2D, USP36, MRPL9, MARS2, ZNF205, DNAJB1, UBN1, SETDB1, DHX34, DCTN2, MBOAT7, TTLL4, TNPO2, DGCR8, TSPAN9, NUDT19, SAP130, FKBPL, RPAP1, MRPL37, MTX1, AFG3L2, GPHRA, TIMCC, FLVCR1, POLD2, RPL37A, MGRN1, PPP5C, CYB5R3, GORASP2, IQGAP3, COG8, MECR, ZNF687, PSME3, TMEM201, RNPS1, C11orf24, SOX12, INTS15, NHP2, PIAS4, RBM15B, HNRNPUL1, CHERP, EHMT2, BFAR, MRPL35, NUFIP1, PSMD4, RRP1, ARID1A, COX7A2L, MIPEP, RPTOR, DHX30, HSPD1, POLR3H, NFS1, AGPAT1, BRPF1, PRPF6, SDHC, ZNF335, CCT7, CHKA, SLC19A1, ACACA, ADISSP, NKIRAS2, ZNF174, RRS1, CREBBP, GAPDH, GYS1, UBFD1, ZBTB9, NDUFA10, ANAPC1, SLC16A1, XRCC6, SLC25A15, MGST3, AP3D1, PI4KB, CDC34, RAD23A, POLR1C, UCK2, FKBP4, PTDSS1, EEF2, EXO1, PUF60, SLC35B2, YWHAE, SNAP29, DNAJC11, SCFD2, RPL10A, RNF123, KHSRP, C1QBP, NDUFS2, DTL, APEH, UBE2O, POLR1A, ZBED4, NOTCH2, HSPH1

Column: mmc1.xlsx-STAD-Genes
Genes (64): CNKSR3, TOMM20, ZMIZ1, ABCC5, HDAC5, ANKS1A, DVL3, MTCH1, PEX19, SBDS, PPP2R3A, AMMECR1L, INPP5A, ZNF34, NKIRAS2, KLHL7, ENAH, PDGFA, ROCK1, SLC7A2, TSC22D2, CDR2, DSTN, ZFTA, DLGAP4, WIPI2, NANOS1, KLHDC8A, RABGEF1, ZBTB10, PCYOX1, VAMP4, UBE2D4, CYB5R1, DHRS12, GRB10, ZSCAN2, GGN, CDC42BPA, WDR35, KIFAP3, PSD3, NME7, PRKCE, C1orf198, HSPB9, SEMA6C, DSTYK, DCAF8, PBXIP1, FAM20B, EXOC6B, BRPF3, RAB4A, APLP2, DST, SIK2, TUBG2, FLOT1, FBXO3, MRPS14, ZNF76, ZRANB1, SCRN1

Column: mmc1.xlsx-UCEC-Genes
Genes (907): RTN3, UBQLN4, SLC29A1, DSTYK, ARFGEF2, SRF, NFS1, UBR2, MTAP, PGAP3, DNMT3B, PEX5, PCYOX1, FBXO46, DNMT3A, HEATR1, KPNA1, MKKS, ZNF623, RARG, TBP, POMT2, DYRK1B, KDM1B, ZNF740, SCAF1, MARK4, NOTCH3, WDR12, TBC1D22B, FAM161A, DGKD, AARS2, USP11, TAB2, ZKSCAN4, TRIT1, NOTCH2, SLC22A15, ARL8A, PRPF38A, ZNF512B, PTCD3, ZNF248, FIRRM, MEMO1, TGIF2, SUPT5H, GDAP1, ADAM17, LYSMD1, WDR70, ZNF585B, PRKRA, LCLAT1, TNPO2, ZNF383, RAB2A, ZNF354A, GTF2E1, PI4KB, ZNF138, FBXO45, USP39, SMPD4, PTBP2, PRR3, CDC42EP3, CARD14, MYNN, FAM20B, CYTH3, POLR3C, R3HDM1, RAB10, ACBD7, RAB22A, PTPN14, PLEKHA3, PPIG, ALG10, ERCC3, UBXN2A, NCAPD2, CASKIN2, CSTF1, TMEM127, ZC3H15, TPST1, NDRG3, APH1A, NUP155, PACS2, PAIP1, TERF1, RAB3GAP1, SASH1, HUS1, PGBD1, E2F3, ZNF525, FOXJ3, PDCD6, LRIG2, CAMK2G, YPEL1, CELSR3, OSGEPL1, ZBTB11, UCKL1, MED30, SOS1, SMC6, HNRNPUL1, NACC1, SLC35F5, KLF11, ERBB2, BRF2, ITFG2, FAM131A, NAA25, SCML2, BRD4, LRCH3, MBOAT2, RAD1, MORC2, RNF187, SLC2A1, AMOTL2, PSTK, SACK1H, ZNF148, ZDHHC23, NMT2, SNIP1, ADO, NUP205, NKIRAS1, SLC26A11, RPRD1B, MTPAP, ZNF420, GTF3C2, ZNF784, GPR173, SPOPL, VPS72, PAK2, ERI3, YEATS2, STAM, ASXL1, KIFC2, HDAC2, PSD3, TAF4, OTUD6B, SPIN3, KIF4A, ANKLE2, KLHL26, NCOA1, HDAC6, AKIRIN1, BEND3, RSF1, TMEM65, LIN9, RIF1, HIF3A, CCDC127, LY6G5B, EXT1, CCNY, TRMT11, HBS1L, SOX12, TFDP2, UVRAG, DDX11, POGZ, CUL4B, YY1, RAD21, POGK, JARID2, RMND5A, EPPK1, PRKCE, CWC22, SLC30A6, TMEM14A, RALA, PRPF40A, MAPRE1, NSUN3, ACTL6A, RAD54L, CRTC2, ZNF714, AFG3L2, ZBTB33, PRTFDC1, ZBTB9, SIRT5, SAMD12, PEX19, ZFTA, GINS4, FOXP4, MRS2, IFT52, ZFAT, ZNF790, ZNF765, SUPV3L1, ZSWIM4, ANAPC1, MTA3, SENP2, ATF7IP, F8, ULK1, RBM8A, PHGDH, ZNF26, FITM2, SUPT7L, ING5, GINS1, USP37, YWHAQ, ASPNAT, KLRG2, PTPRA, JPH1, DDX27, BEX2, YTHDF1, CENPO, WASF1, ZNF566, KCNK5, CA3, MAP4K3, TET3, CBFA2T2, DCUN1D1, KDM3A, EPB41L1, IKBKB, PAIP2B, UNK, DCAF4, NUP85, TAF4B, FGF12, NUP107, BAALC, TIAM2, LANCL2, CCDC85C, MEX3A, THOC5, RB1CC1, PHC3, E2F5, ASB1, WDSUB1, SEH1L, CAPN5, STEEP1, CRIP3, TSPYL4, KIDINS220, MEGF8, USP27X, NFYC, GPATCH1, PLEKHG2, MEPCE, MASTL, SIKE1, INPP4A, CDK16, MYO1B, MTRR, ZC3H8, CUL2, GTPBP3, COG5, RNGTT, C2orf68, FASTKD1, USP14, TRAPPC9, TMEM185B, TBC1D24, MAP3K7, PPP2R3A, SNX4, LRP12, FAM131C, PLAGL2, MCM9, ZFP64, ZNF571, TARBP2, SLC39A10, TSEN15, PAPOLG, USP36, CDC5L, CCDC142, CDK5RAP1, AGAP1, SCRN1, THRB, NINL, USP24, DKC1, ASB8, ZHX1, UBE2W, CEP192, PRKDC, DHX57, GRAMD1A, MFN1, TUFT1, RBM28, ZNF512, UNC119, ARFGEF1, GTPBP2, THBS3, FANCE, CPNE3, ZNF275, POLR1B, SLC9A6, SLC25A44, PHF20, GMPS, ALS2, SLC29A2, SEC61A2, WNK3, TAF2, PHIP, ZNF519, TMPO, S100PBP, AGK, OAT, CEBPG, PNO1, MOCS3, CLASP1, FAM110B, YPEL2, COMMD2, ERBB4, COPS7B, PEX3, RRP1B, RLIM, GPHRB, NCBP2, OSBPL2, TRIM46, PRPSAP1, OTX1, STON2, INTS8, XPOT, ASPM, SF3B4, KCTD1, IGSF1, CRABP2, TMEM41A, ERF, CDC42EP4, AKT2, DPY19L4, CDYL, ZNF570, HAUS5, TTC21B, METTL6, MAGEF1, WDR33, ZNF461, GFM1, GATAD2B, YES1, POLR3F, YWHAB, ADAR, BLTP3A, PRCC, MAP3K12, PARD6B, TANC2, EIF1B, RFX1, E2F6, ARK2N, POFUT1, TOR1AIP2, ZSWIM3, SLC38A1, PLEKHG6, SLC44A2, ARHGAP28, AKAP8L, PPFIBP1, TMEM170B, PRKCI, CALU, UBA2, PRPF18, AHCY, LRRC1, ZNF343, VTA1, STAU2, TMEM182, RAB9B, PFN2, KPNA4, HIC2, PTK2, SMYD5, XPO1, TBC1D23, SMG7, PABPC4, RALGAPB, DNAJB11, WBP11, USP1, TAF5, EGLN2, BRME1, BRAF, DGAT2, SLC19A2, PRKACA, PM20D2, CREB1, WIZ, TAF1B, ZXDC, SMURF1, PFKM, GPR156, KIF3C, FYTTD1, BYSL, KRAS, PAK4, AAMP, ZNF574, TOMM34, CDK19, CIC, SIN3B, NAA40, ELMO2, ATAD5, PELI1, ATF6, CBX2, HSF2BP, AP2M1, GGCX, ARMC8, PCNP, RBM33, CENPF, EML4, SUV39H2, CLDN9, ADNP, ANKIB1, ZNF34, RIMOC1, SRD5A1, PHKA1, CLSTN3, SLC16A10, RIT1, FBRSL1, ZNF181, MCCC1, ESYT3, USP35, NOM1, TAF11, GGT7, MLLT11, CCT5, UMPS, SACK1D, MED20, FIGNL1, GGA3, ABCC5, USP49, NAA50, PRDM15, NOP58, HEATR6, DDX55, ZSCAN12, CDIPT, TRAK2, NCOA5, ZMYM3, CCDC93, ZNF227, ASAP1, DHDH, SYNCRIP, CGN, GNAZ, MARK2, ZNF585A, HSF1, TFG, LANCL1, DBR1, MSH2, NIPBL, NLK, SKIL, CDK2, ATXN7L2, SPATA2, MXI1, KIF14, HPS3, NSUN2, LRPPRC, TTC13, DAGLA, FBXL18, FAM168B, PEX13, ZNF576, ZNF607, HS6ST1, CENPI, CENPL, DNA2, CA13, ESYT1, MOSPD3, RAD51AP1, ZNF565, KIAA1328, RAD18, KCTD3, SP3, CLCN4, PDK1, ACAD9, ZNF546, GSK3A, TAF8, DLGAP4, CACNA2D2, ZNF529, CUL7, PTP4A3, ZNF514, PGS1, COPS8, ATF6B, ZNF239, TEAD3, VPS8, CCNL1, RNMT, MARS2, PARD3, NHLRC1, MARK3, TFAM, CLCN2, MACC1, APLF, KLHDC3, B3GALNT1, GRB7, KLHL24, DEK, ZNF527, TTK, MCM4, RYK, B4GALT6, TOP2A, NRAS, DLX4, P2RY2, DLG1, LRRN2, ZXDB, RNF144A, DCAF15, VEGFA, DARS2, DNAJC5, KALRN, ZNF146, ZFC3H1, ARHGEF17, ZNF696, FASTKD2, RTKN2, EHMT2, ASCC1, TNFAIP1, NNT, CEP68, SYNJ2, SERTAD2, MTMR1, PDK2, KCNIP3, GPN1, TJAP1, LSM14A, WDR43, TCFL5, BCORL1, PIK3R4, MTCH1, TLK2, STK38, PRRT3, UBE2V1, HAUS6, SLC25A16, DENND5B, LRRC14, ATXN3, ANLN, DHX35, FXR1, ZSCAN20, SSBP3, PSIP1, RBM12B, TTF2, OPA1, AIRIM, CHRAC1, ZBTB35, MAT2A, LPIN2, SLC67A2, CFAP418, OCRL, SMARCD3, TSN, ACBD6, IRAK1BP1, ZNF273, MORF4L2, TMEM97, SENP1, ZNG1B, PIAS2, ZNF318, TOPBP1, PTPRK, CHD7, ZNF780B, DMWD, RCOR1, SEMA4F, ZNF567, CEP76, STAMBP, SVIL, IGSF3, RBBP5, DVL3, ATP11C, YY1AP1, TIMELESS, TRPC4AP, MCFD2, CCDC50, FANCD2, TDRKH, ZNF707, ZNF526, RNF115, NFYA, THUMPD2, GSK3B, CDKAL1, YTHDF3, YWHAZ, TRIP12, SUMO3, RAB7A, ZNF345, TARS2, VMA21, BCL2L11, DYRK2, SOCS5, ECT2, BUB1, ZNF30, CNNM3, POU2F1, MAGED2, CBX5, ITCH, AMMECR1L, ASAP2, WIPI2, AQP11, FIZ1, STAG2, ESPL1, SAMD4B, SEC62, ING4, NCKAP1, CSNK2A1, OTUB1, OSBPL11, ZNF8, MSH6, TSLIG2, CEBPZ, KCMF1, PCBP2, DNAJC13, PPP1R15B, DNM1L, SEMA4G, POLR3D, ARL6IP6, LSG1, PCYT1A, FIG4, SHROOM4, MBD5, HSPBAP1, CEP72, DDX18, RNF2, TSC22D2, ZNF250, CABLES2, PCMTD2, LNP1, WDR88, C2orf42, ZFTRAF1, RNF114, U2AF2, ZXDA, CCDC6, HGS, MED29, NARS2, ASTE1, ZNF280C, NUCKS1, RAE1, ZNF490, TET1, ABI2, PIGX, SRGAP2, GRB10, ZHX3, OSBPL9, UTP23, ZNF346, ARHGEF2, YIPF4, SENP5, KCTD7, ZNF695, KIF1B, SPAST, SMAP1, ZNF382, POP1, PRIM2, GTF3C1, FMR1, FBXO11, CIAO1, USP51, TRIL, UBXN2B, DPF2, RRAGB, ZBTB24, TRIO, PHF10, LPIN3, PBX2, UBXN7, MECP2, PURB, IPO8, BLTP2, ALMS1, WTAP, SMC4, NIF3L1, PPT1, PARS2, TM9SF4, ZNF879, ZNF384, CPNE1, DCAF17, AMPD2, TATDN1, ARMC1, PHF20L1, DIDO1, USP32, MAST1, PHKA2, PHF6, TTC31, ATP9A, PIK3CA, GPC1, GMCL1, SS18L1, EPC2, PLEKHM3, TP53BP2, PDE7A, RAB11FIP4, ZNF260, LEMD2, RAB5B, MBD1, STK3, EHBP1, JRK, RXRB, XPO5, NUDCD3, NRBP2, MTO1, GDI1, DHX34, DUSP12, CEP63, PCIF1, HDGF, TRA2B, NUP43, MCM8, RBM39, ABCF3, LRRC42, OSBPL1A, TBL1XR1, ZNF568, MRPL3, PREPL, TTPAL, SLC25A12, ZSWIM1, VCPIP1, ATL2, HACL2, PSME4, FZD7, INPP5A, KLHL20, FBXO30, ZFAND3, MRPS22, STARD7, CCDC120, GMEB2, TMEM81, BCAM, RAB6B, ZHX2, HLTF, TMEM150A, MTBP, FAM91A1, SHISA4
